Gene lists read by software from the paper's tables and supplementary files (Rummagene). Names were converted to human gene symbols, whatever the organism studied; row order is not kept.

Genes (19): PIK3R1 MAML3 BACH2 PDE3B CLDND1 CREM ITGA4 PRKX AREG PITPNA GAB1 SSBP2 PPP1R15A EML4 GPR183 DNAJB1 PDE7B SIPA1L1 GPBP1
Column: mmc1.docx-2-ILC1-like_NK_sig

Genes (19): PRF1 NKG7 HLA-C FGFBP2 PLAC8 B2M LILRB1 BNC2 TGFBR3 GZMH FCGR3A SPON2 MYOM2 SGCD CCL4L2 PYHIN1 CST7 S1PR5 LAIR2
Column: mmc1.docx-2-cNK_CD56dim_sig

Genes (8): FCGR3A PLAC8 CST7 KLRF1 ZEB2 S100A4 PRF1 CYBA
Column: mmc2.pdf-2-CD56NbKrGig7htCD16lo_c2_IL7R_RGS1lo_GZMH

Genes (8): AREG ITGA4 GAB1 SSBP2 PRKX CREM PITPNA SIPA1L1
Column: mmc2.pdf-2-MAML3_BACH2

Paper: PMC11154198
